Paper: PMC4143409
Source: Rummagene, which extracts columns of genes from supplementary tables. Genes are given as human symbols even where the study used another organism, and not in the table's order.

Column: epi-9-942-s01.pdf-0-Hit_Gene_Name
Caption: motifs (Fig. 1A). The first LxxLL motif is buried deep within the SET domain (**Fig. S1**)
Genes (53): ACADVL, ACO2, AK2, CD44, CDC42, CNOT3, COX4I1, COX5A, DAP3, DLST, EIF4A3, ESYT1, FH, GFAP, GLS, GPC1, H2BC21, H3C13, H3C7, HSPB1, HSPE1, ITGB1, KIF4A, KRT222, KRT80, KTN1, LMNA, MGA, MRE11, MRPS6, MTA2, PLOD1, PPP1R9B, RAB10, RAB11A, RAB13, RAB1B, RALY, RBM27, S100A10, S100A11, SETD6, SFXN1, SLC3A2, SLIRP, STBD1, STOML2, STON2, TAF4, TMEM33, TRRAP, TSLIG3A, VDAC3
